Paper: PMC5068719
Gene lists read by software from the paper's tables and supplementary files (Rummagene). Names were converted to human gene symbols, whatever the organism studied; row order is not kept.

Column: tp201588x2.xls-Blad1-Unnamed_1
Caption: Click here for additional data file
Genes (126): TG, IL18, FASLG, IGFBP2, IGFBP3, PSAT1, BDNF, IL5, MPO, MUC16, S100A12, UMOD, FGF4, CXCL1, FABP1, HGF, ENG, GSTM1, OLR1, SERPINA1, MMP3, MB, KITLG, VEGFD, BTC, SHBG, FGF2, CCL7, CXCL13, AFP, TNFSF13B, HPN, FLT4, VEGFC, IL13, EREG, CD40, SERPINA7, IL7, IL10, FLT1, HSPD1, PYY, PRL, IL17A, IL15, ACE, CSF1, LCN2, WFDC2, PLAT, IL2RA, VTN, STS, TTR, CFHR1, ICAM1, MMP10, HP, IL4, TEK, SERPINA3, EGFR, IGFBP6, S100B, KDR, TNC, MMP9, CCL5, CD5L, ERBB2, GC, MMP7, CXCL9, IL6, ANPEP, EGF, CXCL8, AR, INS, KLK7, MET, KLK5, VEGFA, CCL2, CXCL12, CSF3, MSLN, CHI3L1, MMP1, TNFRSF1B, CD40LG, C3, LEP, HBEGF, IGFBP4, IGFBP5, IGFBP1, IL2, GSN, SPP1, VCAM1, MICA, B2M, TNFRSF10C, CLU, IL16, TNFRSF11B, TNFRSF1A, BRD2, MIF, PLOD1, VEGFB, TFF3, SERPINE1, CRP, PGF, IL3, IL6R, SOD1, ANG, ENO2, CSF2, PLAUR, CNTF, TIMP1
